Source: Rummagene, which extracts columns of genes from supplementary tables. Genes are given as human symbols even where the study used another organism, and not in the table's order.

Genes (1179): COX5A, PSMD14, MRPL17, MRPL14, AK2, PPP1CB, UQCRB, S100A6, DDX3X, UBA1, CLTB, ATAD3A, BORCS6, PRPF39, MYOF, PITRM1, FUBP1, MRPL53, PURB, PALLD, HSPA5, MRPL45, NDUFB3, RPS3, NDUFS2, YWHAB, PCBP1, SEC22B, ACOX1, DDX28, GBE1, RPL19, DNAJA3, GANAB, RPL23, ALDH4A1, BANF1, TIA1, MRPL46, UQCRC2, LRRFIP1, ITGA5, DYNC1I2, ALDOA, XRCC6, ACAA2, EPS8L2, TOLLIP, AHCY, POFUT2, KRT18, VIM, SPTAN1, TRIM21, H1-0, NFASC, MYH14, STXBP2, ACTN1, ACO2, PRSS23, GOT2, SNX33, EIF3J, SH3GLB1, AKR1B1, NACA, TCP1, FARSA, POLR2H, MRPL12, U2AF2, CFL2, SEC23A, RPS7, LRRC47, HNRNPA3, LMNA, RPL9, DECR1, RPL22, COPS3, RHOA, KHDRBS3, SLC3A2, ANXA6, RRAS2, RTCB, PML, PDHA1, MCCC2, NUCLEOLIN, SEC61G, HSPG2, ALDH9A1, EEF2, MRPS34, S100A10, NDUFS7, COPS8, SUB1, NSFL1C, GRN, PGK1, ANKRD28, WDFY1, P4HA1, ARHGAP1, CALML5, RPS23, CTSK, PSME3, EIF2A, POLR2B, PDLIM7, NUMA1, LGALS1, STX12, DNAJA2, IVD, MAPRE1, CSTA, NUDT5, LUC7L2, IGF2BP2, MRPS35, NDUFA7, UFL1, TBC1D23, GRSF1, LGALS8, CALD1, SRSF2, RTN4, EXOSC4, RPL13, MRPS27, DRG1, HNRNPUL1, FDXR, RPL26, OAT, DDX39B, CNN2, SARNP, DPYSL2, SRP54, PPP6C, COX6B1, VAT1, MAP4, TRNAU1AP, DLD, P3H1, VDAC1, MEPCE, DDX6, FKBP4, PDLIM4, CTPS1, PSMB3, LGALS3BP, RPLP2, NEK7, ELOB, EPHA2, PSMD13, KPNB1, RPL8, PDIA6, SNRPE, EIF3D, PSMD12, AP3B1, HNRNPA0, RPL21, POLR2E, VAPA, TALDO1, RPN2, MRPL4, CERT1, PSME1, SUGT1, DNAJC10, TUBB4B, UBXN1, SNRPF, PDLIM5, SEC24D, SQSTM1, NAP1L1, FUBP3, HSD17B4, MRPL11, RTRAF, PSMB5, RUVBL2, BCKDHB, PLOD2, PDLIM1, TARS2, GPD2, CAP1, S100A11, CAPRIN1, COPB2, AHNAK, RPS12, PDP1, GSTP1, PARP1, CAT, CDV3, RPS16, NT5E, BLOC1S4, PRKCSH, SRRM2, WDR11, HNRNPH2, PLIN3, STIP1, FLNB, FAM91A1, PPIB, TRIP4, PRDX6, NOP56, SERPINE1, MDH2, CRYAB, SNRPD1, RPS13, SYNCRIP, PCBD1, LSM3, MRPL23, PYGB, ASMTL, PDCD6IP, FAM120A, GRPEL1, SEC24C, PRDX4, EIF3H, NTPCR, SRSF1, TUBB6, EIF4H, LRPPRC, HNRNPU, NDUFA6, LARP1, ZC3HAV1, FLNC, PIN1, ESYT1, NFS1, ACAT2, METAP1, MSN, SNX5, CCT7, ABHD14B, RAB3GAP1, UBA52, XRCC5, CS, RPS5, NUDC, EEF1D, RPL27A, NDUFA2, TMED10, MRPL37, ANXA4, CPSF6, AP3M1, GRHPR, ATP5ME, CAPZA1, PPIA, RPL32, RPS29, GART, EARS2, PFKL, ATP5PD, WNT16, ISOC2, CCT4, PSMC2, MCM4, SLC25A3, MRPS24, COX6C, EHD1, FKBP3, GADD45GIP1, PSMB7, STMN1, MAP2K1, RPL10, TPM4, PCNA, LDHB, ARCN1, SBDS, COPS2, PDIA4, EIF3E, TRA2B, EIF3M, ALYREF, ATP5F1B, ACAT1, SEC61B, HNRNPF, ITGAV, PSMD7, CPNE1, SRRT, VDAC2, UFD1, RUVBL1, CELF2, DNAJB12, HINT1, STAU1, VPS45, PSMA4, KARS1, IMPDH2, SRSF11, MRPL3, SNX6, SLC25A5, S100A8, AK1, PNPT1, NPLOC4, PSMA5, DBN1, DAP3, TGFB2, ATP5PB, PLEC, PFDN6, TOP1, SNAP23, COXFA4, VASP, NCLN, LSM8, SCP2, GJA1, ACTN4, TPM3, UBXN4, PRDX3, CSE1L, ANXA11, PRMT5, MYH9, HNRNPDL, ARFIP1, NSF, TUBA1C, SF3B3, PSMA1, ESD, ARPC1B, RPL15, ANXA7, TUBB2A, MRPL44, BAZ1B, ATP6V1E1, DPM1, TRIM28, MRPL34, DSC1, COLGALT1, PDCD5, HSPB1, RALY, RPS25, GNAI2, PLS3, PARP2, RPS27, RPL31, ME2, ALDH7A1, EMC1, HNRNPL, RCC2, MYO6, HSPA4, VCP, RPL37A, TRAP1, PTBP1, TXNRD1, ACLY, LAMTOR2, ETHE1, PRDX5, DERA, SNRPD2, LARS1, S100A9, RPS4Y1, DBNL, PRPS1, LOX, NONO, LDHA, SCAMP3, ECI1, RPL5, COL12A1, PPME1, ALDH1B1, COPS4, HNRNPR, QKI, VAC14, TIAL1, YWHAG, MTMR6, TRMT10C, CSDE1, RCN1, SERPINB6, TES, PEBP1, GFRA1, FH, TUBB8, TFG, TAGLN, HDLBP, ATP6V1B2, CCDC50, PHGDH, PABPC4, SNRPA1, MRPS31, USP5, SLC25A24, PSMB6, GLUL, LRP1, MRPS28, PDCD6, EIF4A1, WBP2, DLAT, EIF3F, PSMB1, FLII, GNPDA1, RPS18, FGF2, CSTB, ACTR3, RPA1, EIF3I, PSMD1, ANXA3, DNAJB11, PMPCB, NDUFA5, EXOSC6, SNRPA, DSTN, APPL1, TPM1, COPS6, ENO1, BCKDHA, PYCR1, ETFB, CPD, RPL13A, TKT, HMGCL, ILK, SFPQ, PDCD4, UQCRC1, IGF2R, LMAN1, HSDL2, NHP2, CAPNS1, CNN3, WDR77, IPO7, CLN3, NPEPPS, SCYL1, DTNBP1, DHX15, CRIM1, PSMB4, SUPT4H1, DYNLT1, CLPX, APLP2, HNRNPAB, MRPL41, EMC2, PSMD2, PCBP2, RPS2, COTL1, OGDH, RPS19, HSP90AB1, TXNL1, COX5B, RPS24, SDHA, TFRC, RPL35A, FASN, HADHB, BLOC1S1, CBX3, RAD23B, FXR1, RPS15, HMGB2, GPNMB, YBX3, DNAJA1, EEF1B2, SUN2, SEC31A, UQCRQ, VCL, NARS1, MATR3, BRIX1, PRDX1, AP1G1, IARS1, CA9, RPL23A, MCM7, MTMR9, GNG12, MRPS2, CTNNA1, TRIM32, HNRNPM, AGRN, HK1, YWHAQ, AGPS, GPI, NDUFA9, TUBB, KHSRP, SRSF6, ARPC4, SHMT2, NOP58, CCT5, ATXN2, EXOSC3, MRPS22, SRP68, NDUFV1, MRPL58, ANKFY1, CASP14, ELAVL1, EFTUD2, ARHGDIA, FHL2, RPL38, ZYX, ERP29, COPE, SRSF3, BLOC1S5, SS18, CLTC, SNRNP70, PLSCR1, BLOC1S2, TBL2, ADRM1, CCT8, RCN2, MAP7D1, CTNNB1, GPS1, MRPL51, MIF, PSMA6, SEC13, EIF4B, IPO5, CAND1, PSMC6, AP2A2, COX7A2, TMOD3, SKIC3, TPD52L2, BLOC1S3, RPL17, HIBADH, SH3BGRL3, FAHD1, RPL12, HMGA1, RPS8, ABCF1, SEC24B, PKM, SNX7, FUS, ADSL, H2BC11, DCTN2, EGFR, PXN, SSB, PURA, H3-7, NIPSNAP1, RPL27, SLIRP, RAB5C, MRPS33, LSM12, PSMA2, MRPL28, EHD4, P3H3, RPN1, MRPS14, RNH1, COPA, RNMT, CCN1, PRKDC, TXN, PSMD11, SRP9, FLOT1, AP1B1, MRPL22, CLIC4, RPL4, UGP2, ARPC5, RPL7A, PFN1, COMT, COPZ1, SLC15A4, KIF5B, ADAM9, LONP1, YWHAE, TUBA4A, HPRT1, NAMPT, SNX1, DDX5, DHX9, SLC25A6, SNX3, TBC1D9B, PARP4, CTSD, DDB1, MOV10, YBX1, CAPN2, ZC3H4, MRPS26, GYS1, RPA3, RPL34, APEH, ELOC, DAZAP1, ILF2, RAP1B, CEP170, CCT6A, HSD17B12, DARS1, RPL6, DYNC1H1, MACROH2A1, RPS4X, MACF1, SCCPDH, RPL3, VARS1, COL11A1, PDXK, ZYG11B, RDX, EIF3B, HNRNPH3, RRM1, MYL6, SSR4, AIFM1, GALK1, KPRP, PLOD1, ERLIN2, OXCT1, RPS27L, VAMP7, SRSF9, NDUFS1, RHOG, ABCF2, ITGB1, PPP1R13L, MRPS9, ITPA, LSM5, CTTN, RTN3, DDOST, CDC42, ACOT9, BRK1, LAMTOR3, RPS11, PRDX2, LARP4B, MRPL35, CLIC1, MRPL32, RPL14, KPNA2, AKR7A2, RPL36, PAICS, ATP2B4, FN1, SPTBN1, OSTC, FKBP9, RAB21, SEPSECS, KHDRBS1, KPNA3, TRA2A, DSG1, ATP6V0D1, H4C1, SPATS2L, NAT14, PSMC5, HADH, NDUFS3, H1-2, PTK7, MRPL2, ATP6V1A, SNX9, ERP44, NIPSNAP2, H1-10, RPL18, CANX, SF3B4, C8orf82, HSP90AA1, CKAP4, EDF1, PPP2R1A, HSPA9, PYCR3, BLMH, G3BP2, UGDH, PACSIN2, HNRNPK, PARK7, EIF3A, RAN, ATP5PO, LAMTOR4, DKC1, NIBAN2, EIF2S2, VAMP3, PEF1, SERPINH1, GPC1, LIN7C, NUDT21, MRPL39, CTNND1, PSMD9, ANXA1, RPS14, UGGT1, ATP1A1, MLST8, EIF3G, GPC4, MRPL49, ILF3, CALR, MYO1C, ARPC3, PHB1, HNRNPD, MAP1B, DSP, NDRG1, CD44, CORO1C, EIF6, DDX3Y, MRPS5, AP1M1, PSMC1, LAP3, CCDC80, PRMT1, VPS26A, GNB1, VTI1B, RAB14, HSPD1, PDIA3, RPS15A, DDX1, CCT3, ALDH1A3, SUCLG1, MRPL20, MRPL47, DBT, ACSL3, RPL18A, HNRNPA2B1, COPG1, FKBP10, WDR13, TWF1, CNBP, ERH, SNX2, NAP1L4, GSTK1, LGALS3, CTSH, UPF1, GNB2, RPL11, TCHH, IMPDH1, NCEH1, CFL1, PSMD6, PYCR2, RBX1, MRPL43, GCN1, PSMD3, ECHS1, CRTAP, MTHFD1L, GATD3, COX4I1, HSP90B1, HADHA, CAPZA2, THBS1, MRPL15, TSLIG3A, EWSR1, ACTR2, MVP, RARS1, CAPZB, SSBP1, PDHB, RPS20, MCM3, CAD, ITGA3, SRP72, RABAC1, HNRNPH1, MRPL18, KXD1, PLCB4, ACTG1, MRPS16, TOM1, RAB1A, RPL26L1, EIF3L, NSUN2, PSME2, DCD, MRPL55, SRM, PABPC1, LDLR, MCM6, BUB3, MRTO4, RPL35, P4HA2, VPS35, NDUFS5, WDR1, POLR1C, ATP5MG, TNPO1, CCDC47, ANAPC7, CLTA, GAPDH, MRPS18A, CSRP2, SNRPD3, CIRBP, RPL24, YWHAZ, UCHL1, MICOS13, UAP1, ETFA, PSMC4, CALU, PFKP, ACACA, SF3B2, SFXN1, TLN1, PSMA3, SUPT5H, SF1, RACK1, NQO1, TXNDC5, PSMC3, TECR, SRI, PNMA2, RPL10A, TAF15, ARPC2, DDX46, ACADM, RPL7, TUBB4A, PRPF19, LOXL2, MRPL50, NDUFA12, H3C15, SNAPIN, OSBPL3, ACTB, MRPL38, MRPL13, ALDH2, PWP1, RBM3, AK4, PTCD3, TUFM, SKIC8, GLS, ANXA5, CBR1, TMEM263, SCAMP2, DDX17, IDH2, TAGLN2, CDH2, SPTLC1, SNU13, JUP, TPD52, H1-1, EIF4A3, FARSB, HYOU1, RPS9, FKBP1A, ASPH, EIF5, FBL, AP2M1, LRRC59, TARDBP, TRAPPC3, SFXN3, STX7, LRATD2, RHOC, MRPS30, HNRNPC, PUF60, KBTBD11, CAVIN1, BTF3, VPS29, AP2A1, APOL2, GDI2, PITPNB, CCDC124, MTAP, ECH1, TUBA1B, MRPL21, ATP6V1H, EIF3K, RPS28, PSPC1, RAB7A, MRPS10, ALDH18A1, MRPL19, MRPL9, NAPA, TPI1, RPLP1, IDH3B, HSPA8, GFPT1, SART3, COL18A1, ANKRD13A, SON, AK3, PYM1, AIMP2, TUBB2B, LSM2, CAMK2D, IGFBP7, SDHB, RRBP1, ACSL4, MRPS6, SRP14, EIF2AK2, G3BP1, DLST, NHERF1, PA2G4, SNX4, DEK, PSMB2, RPS3A, MRPS25, LAMTOR1, PDPR, STAU2, DHX30, LASP1, EIF4G2, FABP5, TPD52L1, IPO9, RDH10, RCC1, AIMP1, UBAP2L, RSL1D1, RPS6, PHB2, PRKAR1A, SH3GLB2, ATP5F1C, RPL28, EPRS1, LYZ, PMPCA, MLEC, HSD17B10, TUBB3, STOML2, SLC12A9, MCM5, ZNF326, ECI2, EIF2S1, PSMA7, MTHFD1, ATP5F1A, IQGAP1, HNRNPLL, DPYSL3, CCT2, ACADVL, MRPL27, MTDH, RPL30, MRPL33, ZNRD2, P4HB, ARG1, TMPO, NDUFB9, NDUFS8, HP1BP3, COPS5, NDUFB4, TGM2, POLR2C, RPS21, XRN2, SERBP1, SCFD1, SLC25A1, MRPL24, YWHAH, EMD, TMSB4X, HLA-C, G6PD, EEF1G, FLNA, GNAI1, NDUFB10, APRT, MRPS21, PI4K2A, RBM14, MRPS7, MRPL1, NPM1, ATP2A2, MATN2, SRSF10, EIF4G1, IKBIP, PAPSS2, MYO1E, GNAS, APEX1, MRPS18B, ETF1, ERO1A, RPL29, RAB5B, EZR, NMT1, MRPL40, MRPL30, LARP7, SND1, IARS2, CALM1, SRSF7, PCMT1, MRPS23, TPP1, POLR2A, SRPRA, EMC7
Column: 41467_2023_39643_MOESM4_ESM.xlsx-Basal-Gene_names; 41467_2023_39643_MOESM4_ESM.xlsx-STARV-Gene_names
Caption: function, we performed CLN3 interactome analysis by co-IP and mass spectrometry (Co-IP-MS) in CLN3-innHA ARPE**1**  Supplementary Data 1

Genes (1591): HACL2, CELF1, VPS4A, IDH2, RPL32, IDH3B, RAB5C, CHID1, SNTB2, STT3A, RPL22, ITGB5, CCT5, B4GAT1, COL5A1, LAMP1, RPL27, SERPINE1, BCAT2, VDAC1, CLPP, DNAJC13, RPL23, TMX1, NDUFB5, PFKM, POMP, SPART, FAT1, NDUFAB1, ALDH3A2, PSME3, VTI1B, LAMC1, UFL1, LAMTOR1, MRPL47, POFUT1, TRMT10C, BLTP3A, PDPR, CNP, GET3, ARFIP1, PSMD11, GPAA1, CAPZB, SCO2, TOR1A, MAD1L1, P4HA2, RBMX, TPI1, WASHC3, CXADR, PDGFRB, LYZ, LAMTOR4, NDUFS2, SIAE, CYC1, MRPL3, MRPS22, LAMB1, GIGYF2, TUBB8, ARL6IP5, CARS2, TRIM32, PPP2R1A, SNRPD1, ATP5MF, GNAS, IDUA, RSU1, NFS1, GFRA1, HSPD1, PRCP, CUTA, NFU1, RPLP2, PCCB, SLC12A9, S100A6, PXN, CPOX, NUP210, SLC2A1, NDUFA5, NARS2, DNAJC7, NDUFV3, CCN2, FKBP8, VDAC2, ZMPSTE24, PDLIM4, HNRNPU, SDHA, POGLUT3, COX4I1, ABCC1, RFC4, NPC2, EZR, OCIAD1, RPS9, MTX1, PRDX2, KANK2, TSPAN10, FECH, H3C1, CSTB, AP2A2, BNIP3L, PRKAR1A, GATD3, ITGA6, LOX, FIS1, DRAP1, DCXR, SRI, S100A8, ATP6V1F, DIABLO, IST1, CSTA, RPS4Y1, ALDOA, HMOX1, RAB1B, VPS45, SF3B5, HGS, SLC16A3, RAVER1, COX7A2, ARMC10, TBC1D2, SAMM50, FABP5, MRPL15, PPIB, F11R, GRN, MRPS28, CLINT1, FAM162A, TUBA1C, MRPL50, SRP19, FUBP1, PLBD2, KGD4, SEC22A, CPT1A, NPM1, SDF4, SLC25A6, CKAP5, COX6B1, SEC31A, FASTKD4, STAM, LRATD2, PDIA4, ERP29, UCK2, MMAB, SDCBP, HSPA9, CSTF3, RCN2, RPL3, AASS, GNAQ, VAMP7, RPL30, ATP5MK, DNAJB6, LGALS1, BCS1L, GALNT2, SNX1, MRPL27, CRAT, CDC42EP1, ATP1B3, GLG1, APOL2, FOXD1, NDUFB6, FAM114A1, MRPS30, KPNB1, GOLGB1, RPS4X, SNRPD3, GAPDH, PSMD12, TM9SF4, TCP1, EGFR, CRYZ, NDUFA13, YWHAZ, GRPEL1, HLA-B, ME2, PDHA1, TM9SF3, RPL10A, H6PD, MIX23, NAXE, NELFA, FSTL1, NUP155, ITGB1, NDRG1, NTPCR, CCN1, NUDT19, FKBP10, TXN, RALA, SDHD, ALCAM, CD59, MRPL43, APMAP, DGLUCY, SRPRB, TECR, ITGAV, REXO2, ATP5PD, RARS2, ITGB4, NDUFB3, TMX2, RHOA, RPL19, SLC25A22, CD44, TUBB4A, BSG, TKT, HRAS, EPHX1, AP2S1, PRDX1, TLN1, MCM3, SLC27A4, RPL11, MPP2, FN1, UBA1, HACD3, QSOX2, ACADVL, DNAJC19, NDUFS8, ABHD11, IPO5, NUP88, GPC1, SCP2, ATP5F1A, ACOT9, UFSP2, PLXDC2, KRT18, SF3B2, DNAJA1, HIGD1A, ABHD12, GCA, UQCRB, RAB22A, TOMM20, POLDIP3, DHODH, DPP7, BLOC1S1, CYB5R3, PLCB4, ATP1A1, VAPA, CHST14, FLII, PSMC3, COX6C, FERMT2, SEC13, TIMMDC1, TUBB, MAN2B2, COL8A1, TTK, GALNT1, HSP90AB1, TMEM214, AGPS, ESYT1, RABAC1, MAP2K2, MT-CO2, CLPB, RAB13, TMED2, TIMM8A, IDH3A, MRPL37, MRPL45, CLTB, COX5A, CTSH, FDXR, ALG2, FBL, UGDH, ETFB, ACP2, UQCR10, TMPO, HNRNPC, SH3GLB1, ATP5PB, H3C15, C1GALT1, TMEM14C, KDSR, PCYT1A, ERAP2, ACAA1, RPS27L, ADAR, SLIRP, TJP1, ECE1, MGST1, ARL8B, ELOC, RFC2, ECI2, RPL37A, RPS3A, MYADM, MATR3, CTSD, MGAT4B, NDUFS1, PHB2, SLC25A24, PRAF2, RPS12, ATP6V1H, GALNT12, PDE12, ACOX1, PEX14, YME1L1, SLC27A2, FAS, NAP1L1, PTPRB, MLEC, AAAS, RPL36, RAB35, MYL6, ZYX, ABHD17B, ECM1, TUBA4A, PTBP1, UGCG, PSAP, LONP1, PDIA6, PARVA, ACAA2, HIBCH, SCAMP1, HNRNPM, RBM14, EARS2, ENPP4, DLAT, PCCA, ATAD1, NSF, ERGIC1, VIM, GLRX5, MANF, TFRC, GAK, CDH2, PRXL2A, DCTN2, FLOT1, STX7, HIBADH, KHSRP, BCKDHB, TMEM131, CALD1, TMEM109, MRPL49, NT5DC3, NAMPT, CRIM1, AHNAK, AP2B1, WDFY1, F3, NBAS, BAX, HSD17B10, RTN4, HNRNPD, AP2A1, DBT, VSIR, NDUFC2, EIF4ENIF1, YWHAH, PSMC1, CCDC47, NDUFB10, RNH1, SLC16A1, RAB7A, ATL2, VPS13A, GNAI3, QSOX1, FEN1, ITGA5, H1-2, SAR1A, CANX, SNX29, NUMA1, ACADSB, ACTN1, CPA4, TUFM, NME3, PFKP, MRPL11, HNRNPK, SRPRA, B3GAT3, MAN1B1, SLC7A5, PSMD2, SNX2, AK2, SH3GLB2, PDHB, RPS11, FAF2, MRPS34, OXSR1, LAMTOR3, LAMTOR5, FAM20B, PSMD8, P3H1, FLNA, ACSL1, MRPL41, TIMM50, MTHFD1L, MET, BCL2L1, ROMO1, CANT1, CTNND1, EXOC7, CNN2, EI24, RPL4, EMD, LMNA, ATP5F1C, NDUFB1, ERLIN2, ALG5, DARS2, C1QBP, RPS23, MELTF, RAD50, APLP2, ITPR3, PPIA, DEK, DPP9, MYH9, TRIM25, POR, SSR1, BAG2, NAPA, RPS3, DNAJB11, EMC2, SHMT2, LMAN2L, MSH6, PSMD1, NUP62, HK1, TPM1, RDH11, HP1BP3, HADHA, LRP1, NNT, SPARC, DNASE2, FXN, RAN, PON2, NCEH1, TAPBP, PI4K2A, TOM1, ATP2C1, ACTN4, CCT7, PTGIS, MRPL28, VAMP3, C1GALT1C1, NUP35, PSMD13, ACBD5, CASK, RNF13, EIF4A3, CISD1, MTHFD2, DHX9, PTPMT1, DNAJC5, RBPMS, RPL36AL, MRPL48, CADM1, EMC7, HAX1, TUBA1B, ATP5IF1, MRPL38, DYNC1I2, RAB21, ABCB6, FILIP1L, PBXIP1, RPS6, RPL8, MRPS35, OXA1L, DST, FNDC3B, ATP6V1E1, ANXA1, CLTC, SPRYD7, RAB8B, PCK2, BSDC1, HSPG2, EEF1D, MIF, HYOU1, ATP2B1, PCBP2, RAB32, MSH2, CADM4, CAPZA1, EIF2S1, DNAJB2, BCLAF1, TXNDC5, APOO, HSD17B2, COPG1, RPL6, SCYL1, CYP24A1, EHD1, CNPY2, COL11A1, LACTB, PCYOX1L, NEK7, PITRM1, KHDRBS1, GPRC5A, IQGAP1, S100A11, SUGT1, TAGLN2, TGFB2, MAN2A1, SRP14, CRELD1, HEXA, PODXL, ARCN1, GPR107, EEF2, CKAP4, RFC3, MCCC2, RAB5A, SKP1, SF3A1, CUX1, PMPCB, PPIC, STX3, MAP9, CYB5B, MRPL53, GLCE, CAV1, STAU1, GSTP1, CCT6A, SLC25A10, ADPGK, STOML2, ISOC2, EPB41L1, EIF3A, HDHD3, MAVS, SEC63, LYRM7, STX8, GLS, MAP7D1, NDUFB7, MRPS23, PRPF31, CCAR2, GGH, RBM39, NT5E, MTFR1L, RDH10, GNB4, H3-7, BDH1, LAMTOR2, BCAM, ITGA3, COX20, MIPEP, SCRIB, M6PR, GOLIM4, PPP1CB, MBOAT7, TRIP11, ACADM, DSG1, LMAN1, MMP14, RAB18, NDUFAF2, LGALS3BP, MTHFD1, PHGDH, RPLP1, SF1, TOR1B, ZNF185, PTPRF, PLXNB2, ATP2A2, RRBP1, MFN2, EPHA2, PXDN, DPM1, PPA2, NDUFV2, SEL1L, RPL27A, MRPS25, FADS2, ATP6V1G1, ADAM10, IGF2BP2, XRN1, ETFDH, GSDME, FASN, ACO2, DNM2, ACAT1, CAPNS1, MCM5, MRPS6, SMDT1, CD9, COPS5, UBE2Z, DHRS1, CCT8, SCFD1, CALU, PSMA5, HINT2, STIM1, SEC61G, P4HB, ZDHHC13, SFXN1, PYCR1, TRAP1, ACOT13, CHRAC1, YIPF3, UBXN6, DDOST, GOLGA5, BHLHE41, CHMP2A, TSPO, CROCC, NUBP2, ANKHD1, RPL18, FLOT2, RPL18A, SCAMP2, SYDE1, MFF, EHD4, GCSH, TUBB2B, POLDIP2, PABPC1, ATP6V0D1, ALDH7A1, ETHE1, NHSL3, CD99, NFASC, SMC1A, RRAS2, CTSC, ARSA, ATP13A1, PCBP4, TM9SF2, PSMC6, NENF, PARK7, GMPPA, EIF4G1, DBN1, TMOD3, TIMCC, VAPB, NPPB, BIN3, RACK1, MYOF, COLGALT1, RPL23A, RPL35A, NIT2, ATP5F1D, MCCC1, RPL7A, ERLIN1, CALR, TXNIP, P3H3, HSP90B1, SPCS3, NDUFA6, MRPS18A, AHNAK2, COPS4, ERAP1, TMEM263, AP1B1, NOMO2, TOMM22, YTHDF2, NDUFA2, ATP13A2, GOLM1, MIA3, GPX8, RPL21, SNX5, NUCB1, B2M, SUCLG2, NIPSNAP1, MRPS21, MRPL1, CTTNBP2NL, TPST2, IMPDH2, MRPL16, MYDGF, ALDH6A1, APP, MRPL58, ATP2B4, RRM1, API5, PTTG1IP, MACROD1, SNAP23, MDH2, RAB23, VPS28, IGFBP3, NDST1, CHP1, TMEM126A, ERGIC2, AGRN, PTGFRN, MRPL24, HSPA8, UQCRC1, NCSTN, DCBLD2, PLEC, CHMP6, HSD17B4, ATP6V0C, TMEM256, ATP6V1C1, CCT4, RPL29, ADAM9, MRPL44, SNRPE, ATAD3A, SNU13, RPL7, ACOT8, RNGTT, PTCD3, NDUFA8, HNRNPH3, GPI, C8orf82, FLRT2, RPS21, RPS18, HNRNPF, SSR4, GTF2F2, FUNDC2, DDX5, FKBP11, SDHB, GLIPR2, FHL2, AFG3L2, COPB2, PIGT, PDCD6IP, TCF25, MVP, MTDH, EIF4G2, CNTNAP1, NDE1, NUP54, GPX1, SEC22B, EHD2, RPS19, ZFYVE1, SORL1, ARL1, CPT2, PIP4P1, RMDN3, RPL14, GCDH, PCYOX1, H2AC6, VPS13C, PLOD2, SPTLC1, DDX17, GAA, NLN, PIGK, ESYT2, REEP5, PDIA3, FAM3C, PFKL, HNRNPH1, ALDH9A1, CAT, SPTAN1, FH, RPN1, GNB1, MAN2B1, CORO1C, MRRF, LAMP2, EIF4A1, HDLBP, MAP4, BCAP29, PPM1H, SURF1, NDUFV1, AUH, TRIP6, RPL15, YWHAQ, ARFGAP1, MGAT2, CTNNA1, RHOT1, VAT1, DIPK2A, CYB5R1, RP2, ALDH4A1, ALDH18A1, PGRMC2, TPD52L1, PML, GOSR1, NDUFS7, BASP1, MAP1B, AP3D1, CRB2, MAP2K1, PDLIM5, RDH14, MRPS5, PHB1, COL4A2, TPP1, CTNNB1, XRCC5, SCARB2, AGA, INPPL1, MRPL23, H4C1, PYCR2, G3BP2, ATP6V1A, MECR, MRPL14, SCO1, ENO1, RPS14, GSTK1, MRPL4, CD151, ARHGAP1, RDH13, SQSTM1, NDUFS5, RPS24, NUDCD3, CTSZ, PPT1, EFEMP1, MRPS18B, NCLN, ECHS1, MIMS1, PLS3, RAB8A, TOLLIP, ANO6, PICALM, FUCA2, MSN, GFPT1, DNAJC10, MRPL34, CTSB, VGLL3, HTRA2, RARRES2, SOAT1, MED15, STXBP6, UBXN4, GPD2, TRIM28, CLPTM1, PSMC5, COA3, CAP1, HSD17B12, RPS15A, PRPF19, HADHB, DUSP3, B4GALT1, GANAB, OXCT1, TMED9, LNPEP, OPA1, NT5DC2, BCL2L13, YWHAE, OCIAD2, COL4A1, GADD45GIP1, STOM, TCIRG1, RPL9, USP5, HSD17B11, FKBP9, MTCH2, IKBIP, SMU1, MRPS26, LAP3, COQ9, HKDC1, QKI, HMGCL, CLPX, NDUFAF7, RPN2, ANXA6, DTYMK, LRRC47, TIMM10, SGPL1, CYP51A1, TBL2, RAB10, TPR, SLC25A3, DARS1, TOR1AIP1, SOD2, GNG12, FADS3, RTN3, ZFPL1, SLC15A4, MRPS33, LOXL2, GOT2, MRPS10, SQOR, GPNMB, CAPN2, MESD, COX6A1, YWHAG, EPB41L2, SLC35A4, HSP90AA1, GTF2I, AXL, RAB14, RAI14, MAN1A2, LSS, MCM7, HSPE1, RHOG, PLIN2, ABHD10, NACA, ARHGEF40, RFC5, RPL12, ERGIC3, TUBB6, PLOD1, SH3GL1, NDUFA9, MFGE8, SPPL2A, MTOR, ACSL4, CA9, FBN1, TGOLN2, PSMC2, PCBP1, MRPL19, OSBP, PDIA5, COPS6, TST, COPB1, SPCS2, ACAD8, STX17, S100A9, UGGT1, DSP, CS, MRPL22, CPD, CFL1, TMEM87B, LPCAT1, SLC35F6, MACF1, YBX1, ALDH1B1, ANXA5, FUT8, CPVL, YWHAB, CTSA, SLC25A13, COMMD9, NDUFS4, MPST, NDUFS6, LETM1, GLB1, MRPL46, UQCRC2, VCP, THEM6, BAD, PGAM5, BCAP31, PDLIM1, RUVBL1, GNA11, CRYAB, STX5, NPC1, UQCRH, NDUFA7, CCT3, ATP5ME, ABCF2, MRPS7, TGFBI, SCAMP3, PDHX, BET1L, CDC42EP2, OS9, RPS20, LRPPRC, NUP58, AP2M1, TMTC3, GBA1, PTRH2, PPP1R13L, EDIL3, IARS2, TOMM34, SLC4A7, PTK7, WDR36, DAP3, DECR1, COX5B, RAE1, SNAP29, DECR2, TMEM87A, DPYSL2, B4GALT5, PVR, CTTN, MAGED2, TACO1, NDUFB4, SSR2, DLD, TPD52L2, CYB5A, SYAP1, RUVBL2, SNCA, DSG2, SERPINH1, SUCLA2, PSMD7, COPA, JUP, LMNB1, PLIN3, ITGA7, GRSF1, PRDX6, PRDX3, CDC42, HSDL2, TMED10, SUMO1, LIMD1, SORT1, ERH, INF2, RPL31, CNPY3, CAVIN1, RAB1A, SEMA7A, ELAC2, SNX3, LDHB, EHHADH, GOLGA2, GRHPR, NONO, ACAD9, PPIF, RAB34, CNN3, STT3B, RPS2, AHSA1, TACC1, PDK1, KTN1, SLC25A12, TARS2, UBAP2L, NIPSNAP2, PTPN1, EPDR1, PKM, HDHD5, ATP1B1, PAPSS2, HS2ST1, ATP6V1B2, RPL10, TOMM7, PDP1, RPS28, GNB2, PKN1, EIF4E2, CELF2, BCKDHA, MRPL18, IVD, LIMCH1, MRPS11, SLIT3, HCCS, MRPL2, MRPL51, PTGES2, COPE, TAGLN, PSMC4, RER1, TIMM44, RAD23B, MCFD2, ATP6AP1, CRTAP, MYO1C, LMNB2, HADH, AK3, PRDX4, RMDN1, SLC25A5, IGFBP7, DNAJC11, TMED4, HMOX2, LIN7C, AIP, RHOT2, SCCPDH, SLC25A1, YIF1A, S100A10, SIDT2, P4HA1, FAHD1, AP3B1, PLOD3, SEC61B, EEF1G, MRPL39, PPP3CA, RPL38, HLTF, ENDOD1, BAG6, ARFGAP3, PSMD9, MRPL13, GFM1, PSMD5, MATN2, COXFA4, VDAC3, CAPN5, NECTIN2, NHERF1, BICC1, GAS6, MRPL17, LDHA, PDLIM7, KIAA2013, NSDHL, ATP5PF, NDUFB9, SRP54, H2BC21, WAC, OGDH, EFHD2, RPL35, SUCLG1, MICU2, CD46, FLNB, PSME1, MRPL21, BPNT2, NUP153, PRKCSH, AARS2, FNDC3A, NDUFA3, PGK1, RRAS, FLNC, MMGT1, ILK, RPS8, NDUFS3, PNPT1, DHRS3, PFN1, HSPB1, XRCC6, TIMM9, DR1, PAICS, CISD2, SYVN1, DDB1, ASPH, MRPL20, SPTBN1, RAB4A, MBNL1, SRP9, HLA-C, TUBB3, MRE11, FAM114A2, PRXL2C, CNOT12, BTF3, PSME2, CLCN7, PCMT1, CDK18, ERP44, UPF1, MAGT1, DYNC1H1, IMMT, MYEF2, COPZ1, SACM1L, GNS, GOLM2, PLXND1, GALNT10, CPQ, SFXN3, UQCRQ, MGAT1, MTCH1, PRRC1, GART, FUBP3, SRP72, TM9SF1, DHX15, OAT, RPS29, RPS25, MOGS, IGF2R, AK4, AIFM1, DHRS4, RPS5, ARHGAP17, RPL13, TARDBP, FAU, CHCHD3, MPC2, NUDT21, TUBB4B, SUMF2, RALY, PALLD, CYCS, EMC1, PUM1, STK24, ECH1, TXN2, ATP5F1B, BCKDK, DNAJB1, ETFA, GALNT7, GLIPR1, CSE1L, PALM2AKAP2, LAMB2, ITGB3, MRPS9, CMC1, ALDH2, IDH3G, ATP5MG, TGFB1I1, SNAPIN, EPB41L3, MYRF, RPL24, LRPAP1, FTH1, ASAH1, OPA3, VLDLR, RNF126, GNAI1, ZFP36L1, VCL, ALDH5A1, DLST, CCT2, ITGA1, SLC25A11, TOMM70, TMEM123, HLA-A, MXRA7, ATP6V0D2, CAD, LMAN2, ACSL3, RANGAP1, SRP68, PPME1, ARL8A, TMEM43, SLC35B2, ERMP1, SUN2, DNAJB4, MME, STX4, ACTB, GNAI2, STX12, ARFGAP2, COMT, ATP6V0A1, SSBP1, OSBPL8, HSPA5, NUDC, BAIAP2, PIEZO1, YARS2, MRPS31, MRPS16, CLTA, SLC3A2, RPS15, NDUFA12, ABCD3, RPS7, SEC23IP, ACADS, LIMA1, ATL3, HEXB, GDAP1, DLG1, RCN1, PGRMC1, CSTF1, CALML5, CTSL, ARMC1, NIPSNAP3A, SNRPD2, TMX3, GUSB, DAG1, SPTLC2, SNX6, SEC61A1, ATP5PO, MRPL10, SP100, RPS13, SF3A3, MRPL55, PMPCA, TPRG1L, USO1, TNS3, TMED5, ALDH3B1, TXNRD2, GLT8D1, SYNE1, RPL28, LMF2, MCL1, PLD1, HNRNPH2, OSBPL10, MRPL12, DNAJC3, NDUFA10, NOP58, LRRC59, CXXC5, MRPS27, SEC62, GOSR2, MMUT, APOOL, MRPL40, TXNDC12, RAF1, NDUFA11, RHOC, SLC25A4, ME3, RPL5, TOR1AIP2, MRPL9, PRDX5, DYSF, ATP6V1D, PALS1, ERO1A, TSFM, TOMM40, PNPLA6, RPL34, DENND4C
Column: 41467_2023_39643_MOESM5_ESM.xlsx-Table_2_LysoIP-Gene_names
Caption: the lysosomal proteome composition of wild type and CLN3 KO cells. MS analysis of Lyso-IP**2**  Supplementary Data 2

Genes (14): GNS, HEXA, PRCP, PPT1, GLB1, AGA, ARSA, CTSH, CTSA, GUSB, PLBD2, GAA, CTSZ, DPP7
Column: 41467_2023_Article_39643.nxml--Luminal_lysosomal_enzymes
Caption: enzymes from the lysosomes, together with their consequent secretion in the media. Notably, all **1**  List of lysosomal enzymes significantly reduced in both lysosomes of CLN3- and LYSET-KO cells48Reduced in CLN3-KO & LYSET-KOCTSHDPP7HEXAPRCPARSAPPT1PLBD2GAAGNSCTSZAGAGUSBCTSAGLB1

Paper: PMC10317969
